Gene lists read by software from the paper's tables and supplementary files (Rummagene). Names were converted to human gene symbols, whatever the organism studied; row order is not kept.

Genes (24): CHCHD10, FBP2, KLHL41, DUSP29, MYL3, TNNI2, MYBPH, CKM, MUSTN1, APOBEC2, CAPN3, MYOM2, TNNT2, MYBPC1, ACTN2, THAP4, MYL11, GPD1, ADSS1, PDLIM3, HSPB6, CA3, ENO3, MYBPC2
Column: ACN3-12-998.nxml-TABLE_2-Entrez_ID

Genes (21): FBP2, ERC1, HNRNPM, MYL6B, MYOM3, SPTLC2, ALDOA, CASQ2, PGM1, MYBPC2, TNNI2, ADSL, PLG, LDHA, PDLIM1, PGM5, SNTB1, MYL5, FTH1, GPI, MYL3
Column: ACN3-12-998.nxml-TABLE_3-Entrez_ID

Paper: PMC12093346
